Paper: PMC7377185
Gene lists read by software from the paper's tables and supplementary files (Rummagene). Names were converted to human gene symbols, whatever the organism studied; row order is not kept.

Column: ol-20-02-1535.nxml--Gene_symbol
Caption: involved in these BPs. The upregulated DEGs involved in these BPs are listed in **Table I**  Upregulated differentially expressed genes involved in the inflammatory response, immune response and cell chemotaxisIL33TLR2CXCL1CXCL8CSF2CCL20CXCL2TNFNME5VNN1IGF2MMP7CXCL3PTGS2MMP1CCL2CXCL5MME
Genes (18): CCL2, CCL20, CSF2, CXCL1, CXCL2, CXCL3, CXCL5, CXCL8, IGF2, IL33, MME, MMP1, MMP7, NME5, PTGS2, TLR2, TNF, VNN1
